Gene lists read by software from the paper's tables and supplementary files (Rummagene). Names were converted to human gene symbols, whatever the organism studied; row order is not kept.

Genes (1934): A4GALT, AARS1, ABCC6, ABHD12, ABHD14A, ABL1, ABL2, ABLIM3, ABO, ABRAXAS2, ACACB, ACAN, ACAP2, ACBD6, ACBD7, ACE2, ACLY, ACP1, ACP2, ACP5, ACVR1B, ACVRL1, ADA, ADAM11, ADAM12, ADAM19, ADAM22, ADAM23, ADAM29, ADAM8, ADAMTS1, ADAMTS13, ADAMTS15, ADAMTS3, ADAMTS4, ADAMTS5, ADAMTS6, ADAMTSL1, ADCYAP1, ADGRF1, ADGRF5, ADGRG5, ADH1B, ADM, ADPGK, ADSL, ADSS1, ADSS2, AFP, AGER, AGFG1, AGGF1, AGO1, AGR2, AGRP, AHSA1, AHSG, AIF1, AIFM1, AIMP1, AK1, AKR1A1, AKR1B1, AKR1C1, AKT2, ALCAM, ALDH3A1, ALDH3B1, ALDOA, ALDOC, ALKAL2, ALKBH5, ALOX15B, ALPI, ALPL, AMBN, AMBP, AMELX, AMH, AMIGO1, AMN, AMY1A, ANAPC10, ANAPC7, ANGPT1, ANGPT2, ANGPT4, ANGPTL1, ANGPTL3, ANGPTL4, ANGPTL7, ANGPTL8, ANK2, ANKRD27, ANKRD46, ANOS1, ANP32A, ANP32B, ANPEP, ANTKMT, ANXA1, ANXA10, ANXA2, ANXA9, AOC2, APAF1, APBB1, APBB2, APBB3, APCDD1, APCS, APEX1, APLP2, APMAP, APOA5, APOB, APOBEC3G, APOD, APOE, APOF, APOL1, APOM, APOO, APP, APPL1, ARB2A, AREG, ARF3, ARF6, ARFGAP2, ARFIP1, ARFIP2, ARG1, ARHGAP1, ARHGAP25, ARHGAP30, ARHGAP36, ARHGAP5, ARHGDIA, ARHGDIB, ARHGEF1, ARHGEF10, ARHGEF25, ARHGEF7, ARID3A, ARK2C, ARL1, ARL11, ARL3, ARMC5, ARPC3, ARPP19, ARPP21, ARRB1, ARRDC3, ARSA, ARSB, ARSK, ART3, ART4, ARTN, ASAH1, ASAH2, ASAP2, ASCC1, ASGR1, ASGR2, ASH1L, ASH2L, ASIC4, ASIP, ASL, ASMTL, ASPH, ASPN, ASPRV1, ASTL, ATAD1, ATAD2, ATF6, ATG7, ATP1A1, ATP1B2, ATP2A3, ATP4B, ATP5F1B, AURKA, AURKB, AXIN1, AXIN2, AXL, AZGP1, AZU1, B3GALT6, B3GAT3, B3GLCT, B3GNT2, B3GNT6, B3GNT8, B4GALT1, B4GALT2, B4GALT3, B4GALT5, B4GALT6, B4GALT7, BACH1, BACH2, BAD, BAG3, BAG4, BAGE3, BARD1, BATF3, BCAM, BCAN, BCAP29, BCAR3, BCL10, BCL2, BCL2A1, BCL2L1, BCL2L2, BCL6, BDNF, BDP1, BECN1, BET1L, BGLAP, BGN, BID, BIN1, BIRC3, BIRC5, BLMH, BLVRA, BMP10, BMP4, BMP6, BMP7, BMPER, BMPR1A, BMX, BNIP3, BNIP3L, BOC, BPI, BPIFA1, BPIFB1, BRD1, BRDT, BRF1, BRICD5, BRPF1, BRSK2, BSG, BST1, BTK, BTNL9, BUB1, C11orf68, C14orf93, C16orf54, C17orf67, C17orf78, C18orf32, C19orf18, C1GALT1C1, C1QBP, C1QTNF1, C1QTNF3, C1R, C1RL, C1orf185, C1orf198, C1orf226, C1orf56, C2, C22orf15, C2orf66, C3, C3orf18, C4A, C5, C5orf15, C5orf63, C6, C6orf89, C7, C8orf33, C9, CA1, CA10, CA2, CA3, CA4, CA5A, CA6, CA9, CACNA2D3, CACYBP, CADM1, CADM3, CADM4, CALB1, CALCA, CALCOCO2, CALN1, CALR, CAMK1, CAMKK1, CAND1, CANT1, CAPN2, CARD19, CARHSP1, CASP3, CASP8, CAST, CAT, CAV2, CBFB, CBLN1, CBLN4, CBR1, CBR3, CBS, CBX5, CBX7, CCDC126, CCDC134, CCDC51, CCDC80, CCL1, CCL11, CCL13, CCL14, CCL15, CCL16, CCL17, CCL18, CCL19, CCL2, CCL20, CCL21, CCL22, CCL23, CCL24, CCL25, CCL26, CCL27, CCL28, CCL3, CCL3L1, CCL4, CCL4L1, CCL5, CCL7, CCL8, CCM2, CCN1, CCN2, CCN4, CCNB1, CCNB1IP1, CCNC, CCNH, CCPG1, CD109, CD160, CD163, CD177, CD1D, CD2, CD200, CD200R1, CD200R1L, CD207, CD209, CD22, CD226, CD244, CD27, CD274, CD300A, CD300C, CD300E, CD300LB, CD300LF, CD33, CD34, CD36, CD38, CD3E, CD4, CD40, CD40LG, CD44, CD47, CD48, CD5, CD55, CD58, CD59, CD5L, CD6, CD63, CD70, CD74, CD79A, CD79B, CD80, CD84, CD93, CDCP1, CDH1, CDH3, CDH5, CDH6, CDKN1A, CDON, CEACAM1, CEACAM5, CEACAM8, CFC1, CFD, CFI, CFP, CHEK1, CHI3L1, CHIT1, CIAO2A, CKAP2, CKM, CLEC10A, CLEC11A, CLEC1B, CLEC4M, CMPK1, CNDP2, CNMD, CNOT9, CNTFR, CNTN1, CNTN2, CNTN4, CNTN5, COL18A1, COL1A1, COMMD7, COQ8B, COTL1, CPA1, CPA2, CPB1, CPE, CPM, CRIPTO, CRISP3, CRLF2, CRNN, CRP, CRTAM, CSF1, CSF1R, CSF2RA, CSF3, CSF3R, CST3, CST5, CST6, CST7, CSTB, CTF1, CTLA4, CTRC, CTSA, CTSB, CTSC, CTSD, CTSG, CTSL, CTSS, CTSV, CTSZ, CX3CL1, CXCL1, CXCL10, CXCL11, CXCL16, CXCL17, CXCL5, CXCL6, CXCL8, CXCL9, CYCS, CYP3A4, DCN, DDR1, DDX19B, DECR1, DEFB128, DEFB134, DEFB135, DEFB136, DEPP1, DERL1, DES, DGCR2, DGCR6, DGKB, DHFR, DHH, DHX38, DHX58, DHX8, DHX9, DIABLO, DIMT1, DIRAS3, DKK1, DKK4, DKKL1, DLD, DLG3, DLK1, DLK2, DLL1, DLL4, DMKN, DMPK, DNAJA4, DNAJB1, DNAJB11, DNAJB12, DNAJB14, DNAJB2, DNAJB9, DNAJC10, DNAJC15, DNAJC17, DNAJC18, DNAJC19, DNAJC27, DNAJC30, DNAJC4, DNASE2B, DNER, DOCK9, DOK2, DPEP1, DPEP2, DPP10, DPP7, DPT, DPY30, DPYSL3, DPYSL5, DRAXIN, DRGX, DSC2, DSC3, DSCAM, DSG1, DSG2, DTX1, DTX3L, DUSP15, DUSP16, DUSP4, DUSP6, DVL2, DYNAP, DYNLL1, DYNLT3, DYRK3, ECE1, ECRG4, EDA, EDA2R, EDAR, EDC4, EDDM3B, EDF1, EDN2, EEA1, EEF1B2, EFCAB14, EFNA2, EFNA3, EFNA4, EFNA5, EFNB1, EFNB2, EFNB3, EGF, EGFR, EHBP1, EHD4, EHF, EHMT2, EID3, EIF1AD, EIF1AX, EIF2B1, EIF3G, EIF3J, EIF4A3, EIF4B, EIF4E2, EIF4EBP1, EIF4EBP2, EIF4G3, EIF5, EIF5A, ELANE, ELAPOR1, ELAPOR2, ELAVL1, ELF5, ENAH, ENDOU, ENG, ENO2, ENOX2, ENPP5, ENPP7, ENTPD1, ENTPD3, ENTPD5, ENTPD6, ENTREP1, EPB41, EPCAM, EPHA1, EPHA10, EPHA2, EPHA5, EPHB2, EPHB3, EPHB4, EPHB6, EPO, EPOR, EPS15L1, EPYC, ERAP1, ERAP2, ERBB2, ERBB3, ERBB4, ERCC1, ERCC4, EREG, ERH, ERLEC1, ERLIN1, ERMAP, ERO1A, ERO1B, ERP29, ERP44, ESAM, ESD, ESM1, ESR1, ESS2, ETHE1, ETNK1, ETS2, EVA1C, EVI2B, EVL, EVPL, EWSR1, EXOSC1, EXOSC3, EXTL2, EZR, F10, F11, F11R, F2, F2R, F3, F5, F7, F8, F9, FAAH2, FABP1, FABP2, FABP3, FABP4, FABP5, FABP6, FADD, FAF2, FAH, FAM107A, FAM107B, FAM151A, FAM163A, FAM163B, FAM171B, FAM174A, FAM174B, FAM177A1, FAM209B, FAM20A, FAM20B, FAM234B, FAM241B, FAM24B, FAM3B, FAM3D, FANCL, FAP, FARS2, FAS, FASLG, FATE1, FAXDC2, FBLN1, FBP1, FBP2, FBXL4, FBXL5, FBXO3, FCAMR, FCAR, FCER2, FCGR1A, FCGR2A, FCGR2B, FCGR3B, FCMR, FCN1, FCN2, FCRL1, FCRL2, FCRL3, FCRL4, FCRL5, FCRLB, FEN1, FGF1, FGF10, FGF12, FGF16, FGF18, FGF19, FGF2, FGF20, FGF21, FGF23, FGF4, FGF5, FGF6, FGF7, FGF8, FGF9, FGFBP1, FGFR1, FGFR3, FGFR4, FIG4, FKBP14, FKBP2, FKBP6, FKBP7, FLNA, FLRT1, FLRT2, FLRT3, FLT3, FLT3LG, FLT4, FLVCR1, FN1, FNDC4, FNDC5, FOLH1, FOLR1, FOLR3, FOXC2, FOXJ2, FOXL2, FRK, FRZB, FST, FSTL1, FSTL3, FSTL4, FSTL5, FTH1, FURIN, FUT3, FUT8, FXR1, G0S2, GABARAPL1, GABARAPL2, GABBR2, GAL, GALNT10, GAN, GAPDHS, GAS1, GATD3, GBP6, GC, GCA, GCG, GCH1, GCK, GCNT1, GCNT2, GCNT4, GDA, GDF11, GDF15, GDF2, GDF5, GDF9, GDI2, GDNF, GEM, GET3, GFAP, GFRA1, GFRA2, GFRA3, GFRAL, GGH, GH1, GHDC, GHR, GHRL, GJA1, GJA8, GJD2, GLCE, GLO1, GLP1R, GLRX2, GLTP, GLTPD2, GMEB2, GMFG, GNAI3, GNGT2, GNLY, GNMT, GNPDA1, GNPNAT1, GNPTG, GNRH2, GNS, GOLM1, GORAB, GOSR1, GOT1, GP1BA, GP5, GP6, GPA33, GPC1, GPC2, GPC3, GPC5, GPCPD1, GPD1L, GPHA2, GPI, GPLD1, GPNMB, GPR101, GPR107, GPR135, GPR26, GPT, GPX7, GRAMD1C, GRAP, GRAP2, GRB14, GRB2, GRB7, GREM1, GREM2, GRK2, GRN, GSTP1, GZMA, GZMB, GZMH, H1-2, HAGH, HAO1, HAPLN1, HAT1, HAVCR1, HAVCR2, HBEGF, HDAC8, HEMK2, HGF, HMGB1, HMOX1, HMOX2, HNRNPAB, HNRNPK, HP, HPX, HRG, HSPB1, HSPD1, HSPG2, ICAM2, ICAM3, ICAM5, ICOSLG, IDE, IDS, IDUA, IFNG, IFNL2, IGF1, IGF1R, IGFBP1, IGFBP2, IGFBP3, IGFBP4, IGFBP5, IGFBP6, IGFBP7, IKBKG, IL10, IL10RA, IL10RB, IL11, IL12B, IL12RB1, IL13, IL13RA1, IL15RA, IL16, IL17A, IL17C, IL17D, IL17F, IL17RA, IL17RB, IL18, IL18BP, IL18R1, IL18RAP, IL19, IL1A, IL1B, IL1R1, IL1R2, IL1RAP, IL1RN, IL2, IL20, IL20RA, IL22, IL22RA1, IL23R, IL24, IL27, IL2RA, IL2RB, IL2RG, IL33, IL33R, IL36R, IL37, IL4, IL4R, IL5, IL6, IL6R, IL6ST, IL7, INHBA, IRAG2, ITGAV, ITGB1BP2, ITGB2, ITGB5, JAM2, JAM3, JAML, JTB, JUN, KAT6A, KCNA10, KCNAB2, KCNE2, KCNE5, KCNF1, KCNG4, KCNIP1, KCNIP3, KCNN1, KCTD5, KDR, KEL, KIAA0040, KIAA0319L, KIAA2013, KIF16B, KIF1C, KIF23, KIN, KIR2DL2, KIR2DL4, KIR2DL5A, KIR2DS2, KIR3DL2, KIR3DL3, KIR3DS1, KIRREL2, KIRREL3, KIT, KITLG, KLHL12, KLHL13, KLK11, KLK12, KLK13, KLK14, KLK15, KLK3, KLK4, KLK5, KLK6, KLK7, KLK8, KLRC1, KLRC3, KLRF1, KLRK1, KMT2C, KNG1, KPNA2, KPNA4, KRAS, KREMEN1, KREMEN2, KRT17, KRT18, KRT20, KRT5, KRT7, KRTDAP, KYAT3, KYNU, L1CAM, LAD1, LAG3, LAIR1, LAIR2, LAMA4, LAMC2, LAMP3, LAMTOR3, LARGE1, LAT, LAT2, LAYN, LCK, LCMT1, LCN1, LCN10, LCN2, LCN8, LCORL, LCP1, LCT, LCTL, LDHB, LDHC, LDLR, LDOC1, LEMD1, LEP, LEPR, LGALS1, LGALS2, LGALS3, LGALS4, LGALS7, LGALS8, LGALS9, LGI3, LGMN, LHB, LIF, LIFR, LILRA4, LILRA5, LILRA6, LILRB1, LILRB2, LILRB3, LILRB4, LILRB5, LIN7B, LINGO1, LINGO3, LIPF, LIPK, LIPN, LMAN2, LMAN2L, LMCD1, LMNB1, LMOD1, LOC102724197, LONP1, LOXL2, LPCAT2, LPL, LPO, LRCH4, LRFN1, LRFN2, LRIG3, LRIT2, LRIT3, LRP1, LRP1B, LRP8, LRPAP1, LRPPRC, LRRC15, LRRC19, LRRC3, LRRC37A2, LRRC4B, LRRC4C, LRRC74A, LRRK2, LRRN1, LRRN3, LRRTM1, LRRTM2, LRRTM4, LRTM1, LRTM2, LSAMP, LST1, LTA, LTA4H, LTBP4, LTBR, LTF, LXN, LY6G6C, LY6G6D, LY86, LY9, LYG1, LYN, LYPD3, LYPLAL1, LYSMD3, LYSMD4, LYVE1, LYZ, LYZL2, M6PR, MACROD1, MAD1L1, MADCAM1, MAGEA10, MAGEA3, MAGEB10, MAGI2, MAMDC2, MAN1A1, MAN1A2, MAN1B1, MAN2B2, MANBA, MANEA, MANF, MANSC1, MANSC4, MAP2K1, MAP2K3, MAP2K4, MAP3K3, MAP3K7, MAPK1, MAPK13, MAPK14, MAPK3, MAPK8, MAPK9, MAPKAPK2, MAPKAPK3, MAPKAPK5, MAPT, MARCO, MASP1, MATK, MATN2, MATN3, MATN4, MAZ, MB, MBD4, MBL2, MCEE, MCEMP1, MCF2L, MCFD2, MCL1, MDGA1, MDH1, MDK, MDM2, MED1, MED4, MEF2C, MEGF10, MEPE, MERTK, MESD, MET, METAP1, METAP2, METTL1, MFAP1, MFAP2, MFAP4, MFAP5, MFGE8, MFN1, MFNG, MGA, MGAT1, MGAT2, MGAT4C, MIA, MICA, MICOS10, MICU3, MIF, MINPP1, MLEC, MLN, MME, MMEL1, MMGT1, MMP1, MMP10, MMP12, MMP13, MMP14, MMP16, MMP17, MMP2, MMP3, MMP7, MMP8, MMP9, MMRN2, MNX1, MOB1A, MOCS3, MPDZ, MPG, MPL, MPO, MPP7, MPST, MPZ, MRAP, MRAP2, MRC1, MRC2, MRE11, MRM3, MRPL14, MRPL32, MRPL33, MRPL34, MRPL52, MSLN, MSMB, MSMP, MSR1, MST1R, MSTN, MTCP1, MTFR1, MTHFS, MTMR1, MTRF1L, MUC16, MUC4, MUL1, MUTYH, MXI1, MXRA7, MXRA8, MYBPC1, MYC, MYCT1, MYO6, MYOM2, MYORG, MYRF, MYZAP, MZF1, MZT1, NAAA, NAALAD2, NAB1, NAB2, NADK, NAGK, NAGPA, NAGS, NAMPT, NANOG, NAP1L2, NAPA, NAPB, NAT1, NBL1, NBR1, NCAM1, NCAM2, NCAN, NCF2, NCMAP, NCOA2, NCR1, NCR2, NCR3, NCR3LG1, NDC80, NDNF, NDRG4, NDST1, NDUFB11, NDUFB4, NDUFB8, NDUFS4, NDUFV2, NECTIN2, NECTIN3, NECTIN4, NEFH, NEGR1, NELL1, NELL2, NENF, NEO1, NET1, NEURL1, NEURL4, NFASC, NFE2L1, NFU1, NGF, NGFR, NGRN, NHEJ1, NHLRC3, NID1, NID2, NIPAL4, NISCH, NLGN1, NLGN4X, NLRP1, NLRP10, NLRP4, NMB, NME1, NME2, NMNAT1, NMT1, NOTCH3, NPPB, NR3C1, NRCAM, NRP1, NRP2, NRTN, NT5E, NTF3, NTRK2, NTRK3, NUCLEOLIN, OBI1, OLR1, OSCAR, OSM, P4HB, PAFAH1B2, PAPPA, PARP1, PCNA, PCSK9, PDCD1LG2, PDE11A, PDE7A, PDGFA, PDGFB, PDGFRA, PDPK1, PEBP1, PECAM1, PEX39, PF4, PGF, PGLYRP1, PI3, PIGR, PLA2G10, PLA2G2A, PLA2G2E, PLA2G5, PLAAT4, PLAT, PLAU, PLAUR, PLCG1, PLXNB1, PLXNB3, PODXL, POFUT3, POGLUT3, POMC, PON3, POR, PPBP, PPID, PPIE, PPY, PRDX5, PRELP, PRKCA, PRKCD, PRKCG, PRKCZ, PRL, PROC, PROK1, PROS1, PRSS1, PRSS2, PRSS27, PRSS8, PRTG, PRTN3, PRXL2A, PSG5, PSG6, PSG7, PSG8, PSG9, PSMA1, PSMA2, PSMA4, PSMA6, PSMB5, PSMD1, PSMD11, PSMD5, PSMD7, PSME1, PSME3, PSPN, PTCHD3, PTEN, PTGDS, PTGFRN, PTH, PTH1R, PTH2, PTHLH, PTK2, PTK2B, PTK6, PTN, PTP4A2, PTPN1, PTPN11, PTPN2, PTPN4, PTPN7, PTPN9, PTPRD, PTPRH, PTPRJ, PTPRR, PTPRS, PTPRU, PTS, PTX3, PURA, PUS1, PVR, PVRIG, PXDNL, PXYLP1, PYDC1, PYY, QDPR, QPCT, QPCTL, QRFP, QSOX1, QSOX2, RAB14, RAB22A, RAB26, RAB27A, RAB27B, RAB35, RAB39B, RAB7B, RABEPK, RAC1, RAC3, RACGAP1, RAD1, RAD23A, RAD23B, RAD51, RAD51D, RAET1E, RAN, RANBP3, RAP1GAP, RAP1GDS1, RAP2A, RAPGEF5, RARRES1, RARRES2, RASA1, RB1, RBBP5, RBBP6, RBFOX2, RBL1, RBM19, RBM23, RBM24, RBM28, RBM3, RBM39, RBP4, RBP7, RCAN1, RCN2, RCVRN, RDH16, RECQL, REG3A, REG4, RELB, RELL1, RELL2, RELT, REN, REPIN1, RET, RETN, RETREG1, RETSAT, REXO2, RFESD, RFFL, RFK, RFNG, RFXAP, RGMA, RGMB, RGS10, RGS18, RGS19, RGS3, RGS8, RHOA, RHOD, RHOG, RHPN2, RIC3, RIPK2, RIPPLY1, RLBP1, RMDN1, RMDN3, RMI1, RNASE1, RNASE10, RNASE13, RNASE2, RNASE4, RNASE6, RNASEH1, RND1, RNF114, RNF122, RNF128, RNF13, RNF148, RNF149, RNF150, RNF215, RNF34, RNF43, RNF8, RNGTT, RNPC3, ROBO1, ROBO2, ROBO3, ROCK2, ROR1, ROR2, RORB, RPE, RPIA, RPL30, RPLP2, RPN1, RPRD1A, RPS27A, RPS3, RPS3A, RPS4X, RPS6KA6, RPS7, RPSA, RRBP1, RRM1, RRM2B, RS1, RSPO1, RSPO3, RSPO4, RSRP1, RTBDN, RTN4R, RUFY1, RUNX3, RXFP1, RYK, S100A11, S100A12, S100A13, S100A2, S100A4, S100A5, S100A6, S100A7, S100A9, SAA1, SAMHD1, SAP18, SAP30, SARS2, SAT1, SAT2, SATB1, SATB2, SAXO6, SAYSD1, SBSN, SCAMP3, SCAMP5, SCARA3, SCARA5, SCARB2, SCARF2, SCG2, SCG3, SCGB1C1, SCGB1D2, SCGB2A1, SCGB3A2, SCGN, SCIN, SCMH1, SCN2B, SCO1, SCP2D1, SCUBE1, SDC1, SDF2L1, SDHAF2, SEC11C, SEC13, SEC22A, SEC61B, SEC61G, SECTM1, SEL1L2, SELE, SELL, SELP, SELPLG, SEMA3A, SEMA3B, SEMA3C, SEMA3E, SEMA3G, SEMA4C, SEMA4D, SEMA5A, SEMA6A, SEMA6C, SEMA7A, SEMG1, SEMG2, SENP7, SEPHS1, SEPTIN10, SERAC1, SERF1A, SERPINA10, SERPINA12, SERPINA4, SERPINA6, SERPINA7, SERPINA9, SERPINC1, SERPINE1, SERPINE2, SERPINF1, SERPINF2, SERPING1, SETD2, SETMAR, SEZ6L, SFN, SFRP1, SFTPC, SFTPD, SGF29, SH2D1A, SHC2, SHC4, SHH, SHISA3, SHISAL2B, SIAE, SIGLEC1, SIGLEC6, SIGLEC7, SIGLEC9, SIRPA, SIRT2, SLAMF1, SLAMF7, SLPI, SMAD5, SMOC2, SMPD1, SNORC, SNRPF, SNU13, SOD2, SORT1, SPAG11A, SPAG11B, SPARC, SPARCL1, SPAST, SPATA20, SPATA9, SPG21, SPHK2, SPINK13, SPINK2, SPINK5, SPINK6, SPINK8, SPINK9, SPINT1, SPINT2, SPINT3, SPOCK1, SPOCK2, SPOCK3, SPON1, SPON2, SPOP, SPP1, SPR, SPRED1, SPRING1, SPRY1, SPSB1, SPTAN1, SPTLC1, SPTLC2, SRC, SRSF6, SRSF7, SRXN1, SSB, SSMEM1, SSR1, SSRP1, SST, SSU72, ST3GAL2, ST3GAL6, ST6GAL1, ST6GALNAC1, ST6GALNAC2, ST6GALNAC3, ST6GALNAC5, ST6GALNAC6, ST8SIA2, ST8SIA3, ST8SIA4, ST8SIA6, STAB1, STAB2, STAMBP, STAMBPL1, STAP1, STAR, STAT1, STAT3, STAT6, STIP1, STK17B, STK4, SULT1A1, TACSTD2, TAFA2, TAFA3, TAFA4, TAFA5, TBP, TCL1A, TEK, TEPSIN, TF, TFF3, TFPI, TFPI2, TFRC, TGFA, TGFB1, TGFBI, TGFBR3, TGM2, THBD, THBS2, THPO, THY1, TIE1, TIMP1, TIMP2, TIMP3, TIMP4, TKT, TLR3, TMPRSS15, TMPRSS5, TNF, TNFAIP6, TNFRSF10A, TNFRSF10B, TNFRSF10C, TNFRSF11A, TNFRSF11B, TNFRSF12A, TNFRSF13B, TNFRSF14, TNFRSF17, TNFRSF19, TNFRSF1A, TNFRSF1B, TNFRSF21, TNFRSF4, TNFRSF6B, TNFRSF8, TNFRSF9, TNFSF10, TNFSF11, TNFSF12, TNFSF13, TNFSF13B, TNFSF14, TNFSF15, TNFSF18, TNFSF4, TNFSF9, TNR, TOP1, TREML2, TSLP, TXLNA, TYK2, TYRO3, UBE2I, UCHL1, ULBP1, ULBP2, ULBP3, UNC5C, VCAM1, VEGFA, VEGFC, VEGFD, VIM, VSIG2, VSIR, VWC2, VWF, WFDC2, WFIKKN1, WFIKKN2, WIF1, XCL1, XPNPEP2, XRCC6, YES1
Column: pgen.1010042.s018.xlsx-All_Covid_Exposure_Severe-Outcome

Genes (13): ABO, ATP2A3, C1GALT1C1, CD207, FAAH2, GCNT4, KEL, LCTL, PECAM1, RAB14, SELE, SELL, SFTPD
Column: pgen.1010042.s011.docx-0-Gene
Caption: **S11 Table**  Details on the tissue, function, and Covid-19 relevance of each significant blood biomarker.(DOCX)  Click here for additional data file

Paper: PMC8893330 (part 2 of 2)
